Paper: PMC8208235
Gene lists read by software from the paper's tables and supplementary files (Rummagene). Names were converted to human gene symbols, whatever the organism studied; row order is not kept.

Column: Table_8.xlsx-Sheet1-Supplementary_Table_S8_Sirtuin_pathway_of_host_differentially_expressed_genes
Caption: found that 15 DEGs were associated with the Sirtuin signaling pathway (Figure 2D and **Supplementary Table 8**)  Sirtuin pathway of host differentially expressed genes  Click here for additional data file
Genes (15): NR1H2, ACLY, ATG4D, SOD2, TUBA1C, SREBF1, PGAM2, ATP5F1B, PFKM, PPIF, MAPK15, LDHA, G6PD, ACSS2, NDUFB7

Column: Table_9.XLSX-Primer-Supplementary_Table_S9_The_primer_of_quantitative_real-time_PCR
Caption: colonies as a control. The primer pairs evaluated in the study are included in **Supplementary Table 9**  The primer of quantitative real-time PCR  Click here for additional data file
Genes (9): G6PD, MAPK15, LDHA, ACSS2, NDUFB7, PFKM, ATG4D, ATP5F1B, ACLY

Column: Table_7.xlsx-Sheet1-Unnamed_2
Caption: ATPase, and V-type ATPase of the oxidative phosphorylation were also downregulated (Figures 2B,C and **Supplementary Table 7**)  KEGG energy metabolism of differentially expressed genes  Click here for additional data file
Genes (19): PC, TPI1, DLD, CS, DLAT, GALM, MINPP1, SDHC, PDHA1, DLST, ACLY, A4GALT, MDH1, GAPDH, PDHB, GPI, MDH2, SDHA, IDH1

Column: Table_7.xlsx-Sheet2-Unnamed_1
Genes (25): COX5A, ATP5F1C, NDUFC2, NDUFA5, NDUFS5, COX5B, UQCRH, SDHA, NDUFA10, ATP5PB, ATP5F1B, CYC1, NDUFAB1, NDUFS2, ATP5F1A, SDHC, NDUFA8, NDUFB7, ATP5MC1, ATP6V0C, COX6A1, NDUFS1, ATP5F1D, COX7A1, ATP5ME
